Paper: PMC5352336
Source: Rummagene, which extracts columns of genes from supplementary tables. Genes are given as human symbols even where the study used another organism, and not in the table's order.

Column: oncotarget-08-7477-s002.docx-2-Gene_symbol
Caption: We also see these genes upregulated by prednisolone, but not DMSO, in our system (**Tables S2**)
Genes (95): ACTB, ANKRD30BL, ARHGEF4, ASF1B, ASS1, ATP5MF, BIRC3, BTG1, CD52, CD82, CDC25A, CDC45, CDT1, CFL1, CHAC1, CHAF1A, CITED2, CNN2, CSKMT, CXCL8, CYBA, DDIT4, DDIT4L, DIPK1C, DMGDH, DTL, E2F1, ELFN1, ENC1, ERH, FMNL3, FOS, FOSB, FTH1, GADD45B, GINS2, HEXIM1, HMX2, HSPA1B, ID2, IER5, IER5L, IFIT2, JUN, MCM10, MCM2, MCM4, MCM6, MCM7, MDK, MPO, MT-ND3, MYBL2, MYC, MZT2B, NIBAN1, NOC4L, NUP62, OASL, PALM, PCNA, PFN1, PKMYT1, PLK2, POLD1, POLR2L, PPP1R15A, PRKCSH, PTPRE, RANBP1, RGS16, RGS2, RHOB, RND1, RPS15, RRM2, RSAD2, SAT1, SERPINE1, SGK1, SH3PXD2A, SNAI1, SOCS2, TALDO1, TK1, TMSB10, TNFRSF10B, TNFSF4, TOB1, TRIB3, TUBB, TYMS, UNG, UTRN, ZMYND19

Column: oncotarget-08-7477-s002.docx-2-Gene_name
Caption: We also see these genes upregulated by prednisolone, but not DMSO, in our system (**Tables S2**)
Genes (94): ACTB, ANKRD30BL, ARHGEF4, ASF1B, ASS1, ATP5MF, BIRC3, BTG1, CD52, CD82, CDC25A, CDC45, CDT1, CFL1, CHAC1, CHAF1A, CITED2, CNN2, CSKMT, CXCL8, CYBA, DDIT4, DDIT4L, DIPK1C, DMGDH, DTL, E2F1, ELFN1, ENC1, ERH, FMNL3, FOS, FOSB, FTH1, GADD45B, GINS2, HEXIM1, HMX2, HSPA1B, ID2, IER5, IER5L, IFIT2, JUN, MCM10, MCM2, MCM4, MCM6, MCM7, MDK, MPO, MYBL2, MYC, MZT2B, NIBAN1, NOC4L, NUP62, OASL, PALM, PCNA, PFN1, PKMYT1, PLK2, POLD1, POLR2L, PPP1R15A, PRKCSH, PTPRE, RANBP1, RGS16, RGS2, RHOB, RND1, RPS15, RRM2, RSAD2, SAT1, SERPINE1, SGK1, SH3PXD2A, SNAI1, SOCS2, TALDO1, TK1, TMSB10, TNFRSF10B, TNFSF4, TOB1, TRIB3, TUBB, TYMS, UNG, UTRN, ZMYND19

Column: oncotarget-08-7477-s002.docx-3-Gene_symbol
Caption: We also see these genes upregulated by prednisolone, but not DMSO, in our system (**Tables S2**)
Genes (95): ABLIM1, AGR2, AMMECR1, ARHGEF4, ASS1, ATP1A3, BACH2, BCL6, BEST3, BMP2, CACUL1, CCDC90B, CD19, CLIC4, CYB5R3, DDIT4L, DENND3, DIPK1C, DOCK8, DRICH1, EFEMP1, EPHA7, ESCO2, FAM107B, FMNL3, FNDC5, FOS, FRG2C, GCC1, GPRIN3, H1-0, H1-6, HBEGF, HOMER1, IKZF2, JAG1, JTB, JUN, JUNB, KCNJ16, KCNJ2, KPNA6, LDLRAD4, LRIG1, LST1, LTB, MAP1A, MAP1S, MAPKAPK2, MME, MYC, N4BP2, NIBAN1, NRAS, NTRK1, NUP43, NYNRIN, OSR2, OSTC, PCDH10, PCDH18, PGRMC1, PRDX3, PRKAR2A, PSD4, PTGDR, QRSL1, RASSF2, RERGL, RFLNB, RFTN1, RMND5A, RPS6KA4, RRAGD, SERPINE1, SET, SGK1, SH3RF3, SLC38A5, SLC9A9, SOCS2, SORL1, SP4, SPRY2, SPTBN2, STT3B, SYNGR1, TAFA1, TAOK3, TSPAN13, TUBA4A, UNC13A, UNC79, ZFP36L1, ZMAT3

Column: oncotarget-08-7477-s002.docx-3-Gene_name
Caption: We also see these genes upregulated by prednisolone, but not DMSO, in our system (**Tables S2**)
Genes (94): ABLIM1, AGR2, AMMECR1, ARHGEF4, ASS1, ATP1A3, BACH2, BCL6, BEST3, BMP2, CACUL1, CCDC90B, CD19, CLIC4, CYB5R3, DDIT4L, DENND3, DIPK1C, DOCK8, EFEMP1, EPHA7, ESCO2, FAM107B, FMNL3, FNDC5, FOS, FRG2C, GCC1, GPRIN3, H1-0, H1-6, HBEGF, HOMER1, IKZF2, JAG1, JTB, JUN, JUNB, KCNJ16, KCNJ2, KPNA6, LDLRAD4, LRIG1, LST1, LTB, MAP1A, MAP1S, MAPKAPK2, MME, MYC, N4BP2, NIBAN1, NRAS, NTRK1, NUP43, NYNRIN, OSR2, OSTC, PCDH10, PCDH18, PGRMC1, PRDX3, PRKAR2A, PSD4, PTGDR, QRSL1, RASSF2, RERGL, RFLNB, RFTN1, RMND5A, RPS6KA4, RRAGD, SERPINE1, SET, SGK1, SH3RF3, SLC38A5, SLC9A9, SOCS2, SORL1, SP4, SPRY2, SPTBN2, STT3B, SYNGR1, TAFA1, TAOK3, TSPAN13, TUBA4A, UNC13A, UNC79, ZFP36L1, ZMAT3

Column: oncotarget-08-7477.nxml--Gene_Name; oncotarget-08-7477.nxml--Ensembl_ID
Caption: In light of these results, we further investigated how RP**1**  GC-modulated genes common to both Reddy et al. and our datasetsENSG00000128016ENSG00000023445ENSG00000178607ENSG00000132965ENSG00000172216ENSG00000075426ENSG00000166165ENSG00000143878ENSG00000102554ENSG00000117318
Genes (10): ALOX5AP, BIRC3, CEBPB, CKB, ERN1, FOSL2, ID3, KLF5, RHOB, ZFP36
